Paper: PMC5341821
Gene lists read by software from the paper's tables and supplementary files (Rummagene). Names were converted to human gene symbols, whatever the organism studied; row order is not kept.

Column: oncotarget-07-66569-s002.docx-0-GENE_SYMBOL
Caption: promoters were bidirectional (the genomic start position of both genes being within 1 kb, **Table S1**)
Genes (108): ACD, ACTR3B, ALG10, ATP5F1C, BCCIP, BCL2L12, BOLA2, BRAF, C19orf53, CCDC51, CDC37, CDH9, CHCHD2, CNTN5, COL21A1, CSTPP1, CYP4F3, DHX16, DPH3, DPM2, EMG1, EP400, ERGIC3, ERVMER34-1, FAM47A, FEN1, FRG1, GANAB, GGT1, GOLGA2, GRIPAP1, HSBP1, INO80B, IRF3, IRF4, KBTBD8, KHDC4, KIF19, KIF22, KIN, KLHL13, KLHL17, KLK8, KLK9, KSR2, LILRA6, LILRB2, MRPS31, MUC2, NDUFB9, NFIC, NHSL2, NOC2L, NOL10, NRAS, NUDT10, OXNAD1, PARD6A, PGLYRP3, PHB2, POLA2, POLDIP3, POM121, POM121L12, PPFIA2, PREX2, PSMC6, PSMD11, PSPH, RAD51C, RBM22, RPL18A, RPL19, RPL27A, RPS27, RPS3A, RPUSD1, RTL5, SLC30A6, SPRYD3, STAB1, SWI5, SYF2, TAFA4, TATDN1, TCERG1, TEDC2, TEX14, TMA7, TMEM258, TMPRSS11B, TSLIG2, TTC4, UBXN8, UMPS, UPK3B, UROS, XIRP2, YAE1, YJU2, ZCCHC4, ZDHHC1, ZMAT4, ZNF112, ZNF285, ZNF492, ZNF607, ZSCAN5A

Column: oncotarget-07-66569.nxml--Gene
Caption: either to low primer binding specificity or to extreme primer GC% (GC% >80% or <**2**)  Cluster mutation locations with >10% incidence across validation cohort of 170 melanoma clinical casesTERTBRAFDPH3RPS27C16orf59RPL18ARPS3AKIAA0907CCDC94SLC30A6UBXN8MRPS31NRASPSMC6CHCHD2RBM22SYF2YAE1D1ERGIC3PSMD11NDUFB9CDC37POLDIP3NFICINO80B
Genes (25): BRAF, CDC37, CHCHD2, DPH3, ERGIC3, INO80B, KHDC4, MRPS31, NDUFB9, NFIC, NRAS, POLDIP3, PSMC6, PSMD11, RBM22, RPL18A, RPS27, RPS3A, SLC30A6, SYF2, TEDC2, TERT, UBXN8, YAE1, YJU2

Column: oncotarget-07-66569-s004.docx-0-GENES
Caption: the former, we generated 182 windows which were annotated to 213 nearby genes (see **Table S3**)
Genes (133): ABRAXAS2, ACSS2, ALG10, ALG6, AP2A1, AP3D1, APMAP, ARHGAP21, ARHGEF18, ARL14EP, ASXL1, ASXL2, ATP5F1E, C19orf53, CALR, CAMTA1, CCDC174, CDC20, CDC27, CDKL3, CHCHD2, CIZ1, CNOT3, COMMD4, CSNK1D, CSTPP1, DAAM1, DERL1, DHX16, DIAPH3, DIXDC1, DLGAP5, DOCK6, EEF1A1, EGR1, ERGIC3, ERLIN2, ERN1, ETF1, EXO1, FBXW11, FTH1, G2E3, GDAP1, GIT2, GMCL1, HAUS6, HJURP, HSBP1, ING3, INTS1, IQGAP1, KDM5A, LARGE1, LARS1, LYSMD4, MAEA, MAN2B2, MAP1S, MAP3K14, MCM5, MED31, MOSPD3, MRPS31, MRPS33, MTRF1, MYL12B, NAA35, NFATC3, NOP53, NUP160, OSBPL11, PCF11, PDCD2, PES1, PEX16, PHAX, PLCB3, POLR2D, POLR2J3, PPIL4, PRKAG1, PRPF8, PSMC3, PSMD11, PSMG4, RALY, RFX3, RPL13A, RPL18A, RPL32, RPS27, SECISBP2, SESN2, SLAIN2, SLC27A5, SLC2A13, SLC30A6, SMIM20, SMUG1, SP2, SUB1, SUPT20H, SYF2, TAX1BP1, TCF3, TEDC2, TERT, TIPE1, TMEM102, TMEM160, TOP2A, TRAPPC14, TRIM24, TRMT10C, TTYH3, TXN2, TYW3, UBALD1, UBXN8, UPF3A, UQCC4, UTP11, VPS51, YAE1, YIPF1, ZC3H18, ZNF160, ZNF165, ZNF324, ZNF334, ZNF343, ZNF784
